Gene lists read by software from the paper's tables and supplementary files (Rummagene). Names were converted to human gene symbols, whatever the organism studied; row order is not kept.

Genes (14): NSUN2, PPP1R12A, SLC30A7, ACVRL1, ANKRD12, CCNB1, USP25, CCDC66, ITGA7, SETD3, NFATC3, PRKDC, SHPRH, FBXW7
Column: JCMM-25-3667.nxml--Parent_Gene
Caption: due to their abundance, stability, conservation across species, and disease‐specific and dynamic expressions. Table **2**  CircRNA as biomarkers of CRCUSP25CCDC66ITGA7SETD3SHPRHChr6:29 989 443‐30 003 760 (no associated gene symbol)ANKRD12NFATC3FBXW7PPP1R12ACDR1CCDC66, ABCC1, STILNSUN2PRKDCCCNB1SLC30A7ACVRL1PLOD2, AGTPBP1, ISPD, PRKAR1B

Paper: PMC8051750
